Gene lists read by software from the paper's tables and supplementary files (Rummagene). Names were converted to human gene symbols, whatever the organism studied; row order is not kept.

Genes (6): MET, OXTR, SLC67A1, TNPO1, UNK, VAMP3
Column: srep38764.nxml--Func_Group
Caption: identified 56 mutant E. coli strains that robustly enhanced entry into the dauer stage (**Table 1**)  List of bacterial mutants that enhance dauer formation/METOTRCEBUNKITMDNATRNTRX

Paper: PMC5153853
